Paper: PMC11671455
Source: Rummagene, which extracts columns of genes from supplementary tables. Genes are given as human symbols even where the study used another organism, and not in the table's order.

Column: 12672_2024_Article_1717.nxml-Table_4-Gene
Genes (10): BLTP2 CYP7B1 MRPL40 PHPT1 PTPN3 PYGB RAP1GAP2 SNCA TBC1D30 VDR
